Paper: PMC11219470
Gene lists read by software from the paper's tables and supplementary files (Rummagene). Names were converted to human gene symbols, whatever the organism studied; row order is not kept.

Column: BRB3-14-e3608.nxml-TABLE_2-Groups
Genes (9): ANGPTL4 DNAAF19 KDM5D KNG1 PTX3 SERPINE1 SOCS3 TIMP1 ZFP36
